Paper: PMC3986552
Source: Rummagene, which extracts columns of genes from supplementary tables. Genes are given as human symbols even where the study used another organism, and not in the table's order.

Column: fphar-05-00061.nxml--Genetic_defect
Caption: from a partial deficiency of a specific enzyme of the heme biosynthetic pathway (Figure **2**)  Disorders associated to mutations in genes involved in heme metabolismALAS2ALADHMBSUROSURODCPOXPPOXFECHHO1FLVCR1ABCG2FLVCR2HCP1/PCFT
Genes (11): FLVCR2, HMBS, UROD, FECH, FLVCR1, ALAD, ALAS2, ABCG2, PPOX, CPOX, UROS
